Gene lists read by software from the paper's tables and supplementary files (Rummagene). Names were converted to human gene symbols, whatever the organism studied; row order is not kept.

Genes (24): BST2, CCR6, CCR9, CD14, CD19, CD27, CD38, CD4, CD86, CD8A, CR2, CXCR3, CXCR5, EIF2AK2, FOXP3, IFIT3, IRF7, ISG15, MME, PTPRC, SELPLG, TBX21, TLR7, TLR9
Column: DataSheet1.pdf-0-Marker

Paper: PMC13680168
